Source: Rummagene, which extracts columns of genes from supplementary tables. Genes are given as human symbols even where the study used another organism, and not in the table's order.

Genes (21): PLIN1, ACVRL1, FSTL3, CA13, IL23R, FLI1, TNFRSF12A, SNAP29, TNFRSF11B, APBB1IP, GHRL, TGFB1, KITLG, EDA2R, FAS, AXIN1, LGMN, EPO, IL10, CASP3, GDNF
Column: cvaa256.nxml--HFD_ANGII_vs_CTRL
Caption: Table **2**  Biomarkers profile of the HFD + ANGII groupBiomarkersEPOTNFRSF12AIL10CASP3SNAP29FLI1EDA2RGHRLPLIN1CA13TNFRSF11BAXIN1GDNFACVRL1KITLGFSTL3FASAPBB1IPTGFB1LGMNIL23R

Paper: PMC8318109
